Gene lists read by software from the paper's tables and supplementary files (Rummagene). Names were converted to human gene symbols, whatever the organism studied; row order is not kept.

Genes (1258): CSDE1 CDH23 DSE MED13L CRYL1 SEC14L1 OBI1 FILIP1L PHACTR2 PBRM1 PHACTR1 CCDC9B PATJ ASIC4 KPNA1 RASEF LZTFL1 PDGFRA OSR2 SUMO4 TM4SF4 PIK3R4 USP34 MIER3 SCMH1 PUM1 RGS5 ADHFE1 SPIRE1 FGD5 FRMD4A MLC1 SPIDR DNAJC1 HSF2 VEPH1 AKAP6 ECM2 HRH1 DENND2A GRM5 RASSF3 NOS1 BCL11B PFKFB2 CPEB1 STAMBPL1 SH2D4B ADH5 TNS3 ANK3 ACSM3 KCNJ11 MYH14 VAC14 YAP1 TSKU LRRK1 CIT FANCC PLAGL2 DOCK9 SPPL2B UBE2E2 MCU PDGFRB RNF157 MS4A8 ZFP41 FBLN2 JAZF1 STARD7 FNIP2 NCBP3 CYB5A AFAP1 SLC25A26 CLEC4G CIMIP1 WWTR1 RSRC1 PITX2 RAB3B CHIA MMP11 GRAMD1B NXPE3 SLC15A4 RIC8B MAPKAP1 TMTC1 MINDY4 TET2 VWF NTRK1 MICAL2 EIF2AK3 COL1A2 ITGAE SERPINB1 EGFR LAMA4 TECR KATNB1 STN1 HIVEP1 UGP2 SLC9A8 EFEMP2 NUP210 DAG1 SHANK1 PRR5 ERI3 GRHL1 CAPZB PITPNC1 CD81 INPP5A TNXB ATP11A SIRAL2 STX7 ZDHHC14 PLXNC1 AFG2A POLR1B MFSD2A UBE2E1 PHLPP1 RELL1 RNF19B LAMB1 RUFY3 EGFL7 GPHN CCNB1IP1 PHF19 SIK2 CPS1 TMEM64 DNAH1 SIGLEC1 ADSS2 P3H2 DYRK1A SACS CDC7 PROX2 TBC1D22A PDCD1 PCMTD1 C19orf12 HDAC4 RAPGEF3 SCG3 PSME3IP1 EZR BABAM2 PVR ANKRD11 FGF20 KLHL41 ACE KCNIP3 RAB8B USP2 C1orf210 PLAGL1 SEC31A QSOX1 DBNDD2 REV3L BLTP3B AGXT2 TRIM67 VWA7 BMPER CLCA1 SMCO2 IGFBP1 KCTD5 PSORS1C1 DNER CNTNAP1 AKAP9 PMEPA1 PLA2G4B NPAS2 SPAST AKTIP MINK1 GAPVD1 FOXK1 RPRD1B KLHDC2 MTERF2 GRIN2D STAT1 RFT1 HK2 SMIM22 HOXC8 LPCAT1 SHROOM3 CFAP251 KCTD6 NOTCH1 SMG6 SSBP3 ECPAS PPTC7 ZBTB34 PRX WWP2 RAI14 MAB21L4 BRWD1 ANKRD6 BDH1 WDR25 SLC8A2 THY1 LETM2 HSPA2 HTR5A ASB2 BIRC3 DISP1 BCL2L1 GOLGA4 KDM2A CREBBP DENND1A GRIA4 MPIG6B TENM2 USP32 CPEB4 CCBE1 DCAF5 AMBRA1 OGDH BPNT2 STRADB RORA AP3B2 PTTG1IP LINGO1 RASA3 ACSL3 RUNDC3B SMAD3 ANK1 RCSD1 FLNB EML4 CNKSR3 TCP11L2 CCPG1 SNED1 PUM2 EPC2 ARID1B IL17RD COL4A1 PRODH SH3BP4 DLGAP2 ATP8A2 TATDN1 ANGPT2 IFIT5 CLMB GALNT9 ZNF592 TEX101 BBX PLA2G3 KIFC3 TBC1D8 LRRN3 PSMG3 IQSEC1 UBE2O INTS7 EYA4 WWC2 GPATCH2 CCL28 FTO KLF5 FBXW7 GRB10 BTBD17 FAM114A1 ANKRD39 CSPP1 NEK4 RUSC2 MFGE8 ENPP3 CELF2 MRPL3 AMIGO3 PAQR3 HDAC1 RAB20 FAM53B CACNG2 GALC VGLL4 FNBP1 SCHIP1 FAM110B MACF1 ANGPTL2 MDFIC CEP55 CDIN1 SNX19 EXTL1 CNN3 SEMA4B RHOBTB3 OTOF PXDN NUDT6 PRKG1 SPOP NCEH1 SPAG9 RFESD PRSS8 TMEM9 NCOA3 MYF5 FGF2 CRIP1 MNMIP1 OSR1 KDELR2 BIRC6 NANOS2 ZNF423 DENND3 CTNNBIP1 ST8SIA6 SLIT2 LRRC9 PDE7B MUC22 EXT2 DDX60 PRKCA KCNJ13 CACNA2D4 HOOK2 ASZ1 TSPAN32 PPP1R18 LILRA2 TRIM72 AIRIM DTX4 KLF12 HECW1 KRT8 TCF4 CDC42BPB PIK3C2G TMEM131L HERC4 RGS17 TGFB1 TOP6BL TBCD MUSK KIAA1614 PTK2B TIE1 TSHZ2 FXYD3 FBXO30 ST8SIA1 MSANTD3-TMEFF1 AKAP1 EEPD1 LCLAT1 NIBAN1 FAXDC2 NAPA LYSMD2 ARHGEF7 PPP1R12B MYF6 PTPRF MTRR SLC8A1 NAIP SLC2A5 CAV1 GLDN KLF16 EYS SSH1 RTKN COMT DLX3 DCHS2 MYOM2 BANP CTNNA3 NOD1 RNASE7 PLXNB2 PRDM2 SLC25A34 DLX5 DNAH17 INHBA USP25 PLCE1 GRAMD2B AOPEP AGR2 C19orf38 ZNF24 RBPJ ESCO2 ARF4 LRRFIP1 ANO6 ADAMTS10 PDLIM1 CDH4 UACA ANKRD13B GREM1 CGNL1 MAD1L1 RILPL1 CTNND1 DLX6 SBSN NDRG1 EVA1B PSMA4 TIA1 TTC32 HBS1L PLSCR1 CCSER2 PLEKHG7 DOCK4 IL15RA PPP1R3C D2HGDH NFATC3 TM2D1 NKAIN2 ERC1 RNF7 C1QTNF1 CELSR3 ARFGEF2 TRIM2 PTPN1 JAM3 PATL1 CD82 PLEC PPM1A PLEKHM3 SMOC2 PTK7 LRRC8C PKMYT1 TM9SF4 OR2W1 KAZN DAAM1 FBF1 PLEKHF2 BMPR1B RACGAP1 BIN2 DYNLRB1 PON2 SLC24A4 DZIP1L RAB11FIP2 BBS9 ANAPC13 EBF2 PNLDC1 PLEKHG6 IER3 FAM180A PAK1 CA4 DLC1 UBE2T ELL2 BRD1 HHIPL1 CDYL2 PTPRM TMC7 WNT9B SAE1 MCF2L ALPK1 ACOT7 PARD3 PPFIA3 SEMA6B ANPEP BMERB1 IGF2BP2 QKI CACNA1C ACTR6 SLC6A4 CLDN4 SAMD4A MATN2 JMJD7-PLA2G4B DTX1 PWP1 EIF3G CYB561D2 MED15 DRC10 ICOS CALML4 LRP1 RFTN1 ITGA6 AUH CRLS1 COL6A3 DIPK1B CUEDC1 UBAP2 PDE1B KRTAP3-1 FBXW4 TANC2 KRT12 RYR3 RRP15 PREX1 PDCD10 SENP6 OSBPL6 ZFHX3 WSB2 ELFN1 ACTN4 HHIPL2 MAML3 CRACR2B DGKI SLC4A11 CDH5 SCARB2 CHD9 MEIS2 UTS2R SEPHS1 TK1 NCKAP5 STAT5B TCF7L2 COL4A2 CRB3 TCL1B TLK1 SESN1 ADCY10 TPM1 TCAF1 PPP1R37 EBF1 MMP17 MMP21 SACM1L DENND2B C1QTNF2 VPS45 SOX8 ASB18 CELF5 GREM2 HOXD9 POLN TTC3 TMCC3 TPPP3 PHLDB1 CMTM6 MOSMO MC5R PCDHGA2 SERPINA1 SLC16A12 PTBP1 ZNF774 SPOCK1 SYNPO2 PHAF1 UQCRFS1 NID1 CCDC68 CDC42EP3 RALGDS SPATC1L ARNT2 APCDD1L PTPRQ TRIM7 OCLN SNX1 FGR DLG2 CSF1R MTA3 WNT7B ABCC5 ARL6IP5 HGF ST7 SMTN PLPPR5 PEAK1 FARSB OAT SHB SND1 FAM171A1 SH2D1B STK38L ASPG DSTN DDX43 PDSS2 OSBP2 OPTN SOCS6 INHBC MPP3 KCNJ1 HKDC1 CREB3L1 HECTD4 SDC2 RNF150 CNIH3 FAR2 CMSS1 ADAM12 KIRREL3 RBM20 HEPACAM AIFM2 ST3GAL1 LAMA2 TRAK1 ZNRF3 IGFN1 PLAC8 AGPS PALM2AKAP2 TTC9 MYBPHL FHDC1 GIGYF2 GPRC5A IQGAP1 ZDHHC18 HDGFL1 TMEM212 C1orf198 ZBTB38 FARP2 CTSC IGFBP4 PLCL2 EHMT1 ARHGEF4 PSD2 EXTL3 TNRC6B SAP30BP RNF144B KRTCAP3 CDH22 SNTG1 APP MINDY3 CREB5 HDIP1 STK40 ADAD2 NEO1 ACSL1 SBF2 ADCY1 MPP7 CCDC33 IKBKB SBNO2 EPHB2 ASAP1 SIPA1 RAB3IL1 UTP25 LRCH1 PPP1R14C MAST2 CD248 CALB2 DYNC1LI2 PEG3 PKD2 ERAP1 LMF1 TRAPPC9 LIPC EXT1 BACE2 KLF7 MTUS1 GALNT5 POU2F2 PTPRN2 SHOX2 UBE3D UBQLN4 CHP1 RAB31 SEC16A NOTUM CD209 CCNYL1 TBC1D31 ADAMTSL1 LRRN4CL ARHGEF28 KCNQ5 MYRIP MCPH1 IRAG2 KRT40 FGGY DCUN1D3 CFAP92 SLC9A1 TSHZ3 TWIST2 EBPL KANSL3 SVOP GP2 TRPM3 GPD1 SREBF2 ARID5B SLC44A3 MAP3K14 MAP3K7 RALA GUCD1 VPS37C RILPL2 CYP19A1 LAMB3 YPEL2 TNFSF9 SFSWAP PEBP4 UNC5B ADCY9 VPS25 TMCC1 SNCB SLC4A1 MAGI1 STXBP6 UAP1L1 H6PD MSH2 RTKN2 AGPAT4 ABCA3 ADAM29 COL11A1 SMIM19 B4GALT3 RAB27A PRORP PIK3R1 CRTC3 VAT1 PLEKHO1 CELSR1 DHX30 KCNT2 CYP1B1 HK1 SMTNL2 DOP1B ST3GAL3 CRHBP UXS1 ACADS COL8A1 RNF144A PDE4D ABHD2 MTCL2 RBPMS FMNL3 ADCYAP1R1 MBNL1 EMP2 CEBPE PSD3 BCR OPRL1 SV2B SLC17A7 AEBP2 PCOLCE2 MOCS1 PIEZO2 ALPL PCLO RGL1 SLC46A2 MFAP5 SKIL DES VAV2 PGBD2 ZSWIM6 LZTS2 TGFBR3 ATP1B1 DISC1 KDM2B RBFOX1 LRRC8B PRKG2 PLEKHG4 TMEM94 LRRC32 ZBTB16 LDLRAD3 MTMR2 ANKRD2 STON2 SGMS1 KCTD7 CEP63 SLC39A14 RNF19A ASPSCR1 CPQ MAB21L2 AFF4 NEDD4L TRAK2 ISM1 RIMBP2 C10orf90 AKAP13 PCDHGA4 ARRB1 GLIPR2 PRKAR1B M1AP RCOR1 APLF BCAT1 BASP1 EXOC2 NIPSNAP2 AK5 SLC20A2 CPM BCL7A LMO7 CHAF1B C1QTNF4 LMTK1 GARRE1 LGMN PXYLP1 KIF13A STAT3 PEMT DUSP29 AKR1B1 MXRA7 C1GALT1 PAK4 RAD51C ZC3H3 PTP4A2 BNC2 LRRC27 MYLIP HOXA10 SLC3A1 CREB3L2 CYP27A1 CDKAL1 AFDN F2R GBE1 MUC16 RAB19 VDAC1 SPATA3 SIRT2 PPP1R3B SORCS2 EML6 PHF3 SRGAP3 TENM3 USP35 USP39 ELK4 FGFR3 KCNE1 FEZ2 ADK LNPEP BDKRB1 NR2F2 FAM107B TRIM35 SAR1A KAT8 MEIOC C1orf21 RAP2A PKM NXN ANKRD33B CCDC12 COXFA4L2 SLC25A37 ZNF710 PACSIN2 DGKD ZSCAN10 HERC1 GZMB ANO7 LVRN MYO16 TTC28 KLHL26 HIP1 EPAS1 RAC1 ACSS2 SPARC GRIN3B ZNF148 LOXL1 FAM167B ZNRF1 MAPK10 STARD13 GNA15 GCNT3 FXN PRAG1 CCND2 CAB39 B3GALNT2 VPS53 POU2F3 AGAP3 CDC14B PCGF1 NOVA2 CRBN MRTFA AHCYL1 SLC9D1 SLC6A12 SLIT1 VAX2 MFF SNX27 WDR87 IQCH WDR27 USP44 CD9 CCDC93 PFKP SKP2 COQ2 BDP1 DOCK10 DERL1 PGS1 TRPM7 CHST4 ARHGAP31 HOXB1 RAPGEF6 NRXN2 MBP MMAA CNNM3 IGF2R HMCN1 LCNL1 SPATS2L TEAD1 NFYB EXOC1 FABP2 DNAH2 ZNF232 MANSC4 DST KIF17 VPS13C LRBA MEGF11 ZAR1 KIAA1328 CAPG TOP1 FBXW11 ADCY5 PEX14 CFAP44 SLC35D4 MLLT1 DNAAF5 SCGB1D2 QRSL1 DAB2IP IRAG1 C1QTNF3 TBR1 CALD1 CDC42EP5 CRLF1 PPP1R21 PI16 DHH FAM120A SH3D19 CPEB3 TUG1 DEFB119 HEG1 THBS4 KCNJ8 STX10 LDB2 DIP2B ZBTB20 HOXD4 NT5C1B VGLL3 GTF3C1 IL1R1 MSC TMCC2 NEB PRKCE GLT1D1 TRIM71 STAT4 ZCCHC7 IRS1 TCF12 ADPRH RPTOR DNM3 YY1 REC8 UBE2H COPA LMX1A CIMIP2C MAP7 MAN1A1 ZBTB40 RCAN3 FSTL4 UTRN LMTK2 TSC22D1 KCNT1 SLIT3 NEDD9 PRR5L TSPAN5 ALDH2 CNOT12 AP2A2 IL36R SDCBP2 RREB1 ELOVL2 MTMR7 KCNMA1 AK1 PAXIP1 MTMR10 POC5 FGFR4 NUMB FOXP1 BCL9 MAP3K20 CYTH1 ADAMTS3 SLC35D1 ATG14 ZNF311 VPS35L AVL9 TRIM26 KCNS3 WNK1 ST3GAL6 SMIM15 MIDEAS CDS1 AGPAT3 TUSC3 PAPSS2 DOCK1 BEST3 POLR1A CFLAR LATS1 ZNF155 YWHAQ MYO1E ITPKB ITGAV ATP6V0A2 OSBPL8 MUC15 SLC51B CPLANE1 LAMC2 TANC1 KCNQ1 DCDC2 KDM4C SFI1 TYW1B SPOCD1 TRERF1 YPEL5 LPP HBEGF FYCO1 CLPB EMILIN2 MSRB3 FAM107A RBMS3 WTAP MEGF10 NUBPL ZMIZ1 WDFY1 KLHL40 GRIK4 SRSF4 MTHFD1L CSGALNACT1 RASAL2 PTPRE RSPH14 MATN4 SCG2 MAP2K5 PIEZO1 HPCAL1 PWWP2B OR2B6 UBAC2 CLIP4 DPYSL2 PSMB2 NOL3 KIF6 RPRD2 ECE1 RGCC EMX2 SLC1A2 GLI3 B4GALT4 MGMT CRIM1 PPARA AKIP1 REEP5 DLL4 ARHGAP24 EPB41L2 KCNJ15 DGLUCY VIPR1 ROCK2 LILRA4 SNTB2 COG7 AQP5 CAST PKIG SERINC5 PPP2R2C NTM SORBS2 DKK3 SIPA1L1 PFDN4 XRRA1 SLC26A4 COL18A1 BMP3 VPS13D SH3GL1 HUNK MAML2 DLGAP4 ELF3 EEFSEC HSD17B12 ARHGAP26 ZEB2 INSIG2 ARSB ADAMTS2 HOMER1 LARP4B CSMD1 GPD1L
Column: jitc-2020-001458supp002.xlsx-S_Table_4-Unnamed_4

Paper: PMC7993298
